Paper: PMC11919772 (part 1 of 2)
Source: Rummagene, which extracts columns of genes from supplementary tables. Genes are given as human symbols even where the study used another organism, and not in the table's order.

Column: 41380_2024_Article_2749.nxml-Table_2-Mean_effects_meta-analysis_IVWRE
Genes (10): ANKRD28, EVA1B, GFI1, PRKAR1B, PTPRN2, SNED1, TRABD2A, WNT6, ZFPM1, ZMIZ1

Column: 41380_2024_2749_MOESM2_ESM.xlsx-Table_S2-Unnamed_3
Genes (94): AANAT, ADAMTS8, ADAP2, ADGRA2, AHNAK, ARL5C, ASIP, ASPG, ATP8B3, BAHCC1, BCL9L, BIN2, BNIP5, BTBD17, CD226, CDT1, CENPB, CFAP251, CFAP91, CFAP95, CLIC3, CLIC6, CNOT4, CTNNA1, CYP7B1, DKK4, DLGAP2, DNAH7, DPH7, DUSP29, EFCC1, ELMO1, ELMO3, ERN2, EVPL, FMOD, FYN, GALR3, GPC2, GPIHBP1, HOXA6, ICMT, KCNS1, KCTD12, KIAA1614, KLHL42, LASP1, LRRC14B, MAP6D1, MAPK11, MC2R, MGAT5B, MMP15, MTCL2, NIPAL2, NPM2, NXN, OPN3, PDK4, PEX7, PFKP, PGLYRP1, PKDREJ, PLEKHM3, PRKAG3, PRSS23, PRSS41, PURA, RAI1, RFFL, RIPOR1, RNF112, S100A14, SARM1, SDHAF1, SERP2, SH2D3A, SH3GLB1, SH3PXD2A, SH3TC1, SLC25A42, SLC43A2, SRRM1, STK40, SYT17, TMCO4, TREH, TRIM72, TTBK1, UNC13A, WASHC5, XKR6, XYLT2, ZNF575

Column: 41380_2024_2749_MOESM2_ESM.xlsx-Table_S3-Unnamed_10
Genes (950): ABCB11, ABCC3, ABCF1, ABCG5, ABHD14B, ABI3, ACKR1, ACSF2, ACSS1, ACTRT2, ACVR1, ADAM12, ADAM32, ADARB2, ADCY7, ADCYAP1R1, ADGRB1, ADGRE3, ADGRE5, ADGRG5, ADORA3, ADRB3, ADSS1, ADTRP, AEBP2, AFF3, AGAP3, AGO2, AHCYL2, AHSP, AIM2, AJAP1, AKAP1, AKAP19, AKAP7, AKR1B15, ALDH3A1, ALKAL2, AMPD2, ANGPT4, ANKDD1A, ANKRD40CL, ANKRD6, ANO1, ANP32A, APBA2, APCS, APLP2, APOA1, APOL3, ARHGAP24, ARHGEF10, ARHGEF16, ARHGEF2, ARHGEF28, ARID5B, ARIH2, ARL4C, ARSB, ASAP2, ASB10, ASB2, ASCL2, ASGR2, ASIC2, ATF6B, ATP10A, ATP11A, ATP4B, ATP5MC2, ATP8B4, AZU1, B3GALT4, B3GLCT, B3GNT3, BAHCC1, BANP, BAZ2B, BCAM, BCAN, BCAR1, BCAT1, BCL11A, BCL11B, BCL9, BFSP2, BIN1, BLCAP, BNIP5, BPIFB3, BRINP1, BSND, BTBD17, BTBD19, BTBD3, C10orf95, C19orf38, C22orf39, CA8, CACNA2D3, CACNA2D4, CACNG8, CACYBP, CADM3, CAPG, CAPN13, CAPN2, CARD11, CARD18, CARS1, CASKIN2, CASP10, CASP6, CATIP, CAVIN2, CBX5, CBX8, CCDC106, CCDC116, CCDC50, CCDC88B, CCHCR1, CCL1, CCL20, CCL22, CCL5, CCM2L, CCN4, CCR5, CD1E, CD247, CD248, CD300LF, CD302, CD6, CD68, CD86, CDCP1, CDH4, CDH7, CDH8, CDK2AP1, CEACAM4, CEACAM6, CENPS-CORT, CEP70, CES3, CGGBP1, CHCHD4, CHCHD5, CHCT1, CHL1, CHLSN, CHN2, CHORDC1, CHST1, CHSY1, CIMAP1C, CIROZ, CLDN16, CLEC12A, CLEC14A, CLEC4A, CLRN1, CLU, CMIP, CMTM6, CNDP2, CNOT12, CNOT9, CNR2, COASY, COL11A2, COL23A1, COL7A1, COMMD3-BMI1, COMMD7, COTL1, CPA3, CPNE6, CPT1A, CPZ, CREB5, CRTAC1, CSF2, CSF3R, CSMD2, CSNK1A1L, CST9, CTBP2, CTDSP1, CTRB1, CTSE, CTTN, CUTA, CUX2, CXCR4, CYB561D2, CYFIP1, DAB2IP, DAGLB, DAXX, DCN, DDAH2, DDC, DDIT4, DDR1, DEFB124, DES, DGKZ, DHX16, DIP2C, DLG4, DLGAP2, DLGAP4, DLK1, DMKN, DMP1, DNAH17, DNAH9, DNAJB6, DNAJC17, DNAJC6, DOCK1, DOK3, DPP6, DSE, DUSP22, DUSP4, DUSP5, DUSP6, DZIP1L, EBF3, EDN2, EFNA3, EGFL7, EGR3, EHD1, EHMT2, EID3, EIF4G1, ELF3, ELFN1, EML1, EMX1, EPHB6, ERCC1, ERICH6B, ESR1, ETV2, EVA1B, EVX1, F2R, FAM110A, FAM124B, FAM13A, FAM174C, FAM228A, FAM229A, FAM50B, FAM78B, FBXL18, FBXW11, FBXW7, FCER1G, FCN2, FERMT1, FES, FEZ1, FGD5, FGF1, FGF11, FGG, FKBP5, FLOT1, FOSL1, FOXG1, FOXI2, FOXK1, FPR2, FRAS1, FUBP1, FUOM, FUT3, G0S2, G6PC1, GABBR1, GABRA4, GADD45G, GAL3ST2, GAL3ST3, GALNT17, GALNT5, GALNT9, GALR1, GAPDH, GAS7, GBX2, GCFC2, GCKR, GFER, GFI1, GGA3, GIPC2, GIPR, GJA5, GJB2, GK2, GLDN, GLIPR1L2, GLP2R, GLRA1, GNA12, GNAO1, GNAS, GNG7, GOLGA3, GPD2, GPR158, GPR20, GPX3, GPX4, GRIA1, GRID1, GRIK1, GRIK2, GRIN2A, GRM2, GRM4, GRM7, GSE1, GTF3C5, GTSF1, GUCA1A, GUCA2B, GYPC, GZMB, H1-8, H2AC25, H3C4, HACE1, HAND2, HBE1, HCRTR2, HDAC4, HDAC9, HDDC2, HECW1, HELZ, HEPACAM, HGD, HHIPL1, HIBCH, HIP1R, HIVEP3, HK3, HLA-DMA, HLA-DPA1, HLCS, HMGB1, HMGCL, HMSD, HNRNPH1, HORMAD2, HOXA3, HOXA4, HOXB3, HOXC4, HOXD10, HOXD11, HOXD8, HPS4, HRH1, HS6ST1, HSD17B8, HSPB1, HSPB6, HTR2A, HTR3D, HTRA1, HTRA4, ID2, IER3, IGF1R, IL18BP, IL1A, IL25, IL27, IL36G, IL9, INSYN1, IPCEF1, IRF4, IRF5, IRF6, IRF8, IRX2, ISG15, ISG20L2, ISL2, ISLR2, ITGA6, ITPRIP, JADE1, JAM3, JARID2, KALRN, KAZALD1, KAZN, KCNA10, KCNA2, KCNA4, KCNB1, KCND3, KCNIP4, KCNJ10, KCNJ15, KCNK10, KCNK17, KCNK3, KCNK5, KCNN4, KCNQ1, KCTD2, KCTD5, KDM2B, KIAA1549, KIAA1549L, KIAA1614, KIAA2012, KIF26B, KIFC1, KLC1, KLF3, KLF5, KLF6, KLHL33, KRT15, KRT78, KRT8, KRT80, KRTAP5-9, KRTDAP, KSR1, L3MBTL1, LAIR1, LATS2, LBP, LCE1F, LCK, LDAF1, LDHA, LDLRAD4, LEP, LGALS1, LGI1, LGI2, LGR6, LHPP, LIF, LIMK2, LIN7A, LMO2, LMTK1, LPCAT1, LPIN1, LRP5, LRRC14B, LRRC3B, LRRC47, LRRFIP1, LRRN3, LSP1, LTA, LTB, LTB4R, LTBP3, LTBR, LY9, LYPD8, LZTS1, MAB21L4, MACROD2, MAFG, MALL, MAN1C1, MAP1LC3B2, MAP7, MAPK15, MARCHF11, MAST3, MBNL2, MCM3, MCPH1, MCTP2, MDC1, MDFIC, MEF2A, MEGF6, MEOX1, MFAP4, MFGE8, MGAT5B, MGRN1, MIA2, MICALL2, MIEF1, MINDY1, MKI67, MLC1, MLLT10, MLLT11, MLNR, MMP14, MN1, MOB2, MOB3A, MOCS1, MPZL2, MRGPRD, MRGPRG, MROH7, MS4A10, MS4A3, MS4A8, MSH3, MSLN, MT1B, MTDH, MTNR1A, MUC6, MYBPHL, MYEOV, MYH16, MYH6, MYO10, MYO16, MYOZ1, MYT1L, NCKAP5L, NCOA4, NCOR1, NCOR2, NDE1, NDRG2, NDUFS6, NES, NET1, NETO1, NEU4, NEURL1, NFE2L3, NFIX, NGEF, NGFR, NHLH1, NIN, NKX2-3, NLRP3, NMNAT2, NODAL, NOLC1, NOM1, NOS3, NOTCH1, NOTCH4, NPFFR2, NR2E3, NR4A1, NRP2, NRXN2, NUMA1, NWD1, NXNL1, OBSCN, OCSTAMP, ODAPH, ODC1, OPCML, OR10C1, OR1E2, OR2AG2, OR2B11, OR2H1, OR2T6, OR51D1, OR51L1, OR56B4, OSBPL1A, OSBPL5, OXLD1, OXT, P2RX1, PACS2, PADI3, PAFAH1B3, PANK4, PARVG, PAX4, PBK, PCBP4, PCDH10, PCDH15, PCDH20, PCDH7, PCDH9, PCDHAC2, PCDHB16, PDCD1, PDE1C, PDE3A, PDE6G, PDE7B, PDGFRA, PDZD2, PDZK1IP1, PDZRN3, PFKFB3, PFKP, PGLYRP2, PHACTR2, PHOSPHO2-KLHL23, PIEZO1, PIGR, PITRM1, PLAGL1, PLCH1, PLCZ1, PLEC, PLEKHG5, PLEKHG6, PLXNB1, PMF1-BGLAP, PPAN, PPM1L, PPP2R2C, PRDM1, PRDM14, PRDM16, PRKAG2, PRKAR1B, PRKCB, PRKCZ, PRKD3, PRMT8, PROC, PROCR, PRR5L, PRRC2A, PRRT1, PRSS23, PRSS55, PRTN3, PSCA, PSMA1, PSMB8, PSORS1C1, PTGER2, PTH2R, PTK6, PTP4A1, PTPN18, PTPN6, PTPRC, PTPRE, PTPRN2, PUF60, PUSL1, PWWP2B, RAB11FIP1, RAB11FIP4, RAB38, RAI1, RALGPS2, RARG, RARRES1, RASA3, RASAL2, RASGRF1, RASGRP4, RBM46, RBM47, RBP3, RCAN2, REEP3, RELA, RELL1, RGL3, RGMA, RGR, RGS10, RGS12, RHO, RHOBTB1, RHOBTB2, RIMBP2, RING1, RIOK1, RIPK3, RNF130, RNF135, RNF217, RNF220, RP1L1, RPL23A, RPL3, RPL37, RPL7A, RPS18, RPS6KA2, RPS8, RPTOR, RRAGC, RSPH3, RTN1, RTN3, RUFY4, RUNX1T1, RUNX3, RWDD2A, RXFP3, S100A6, S100A8, S100A9, S100P, SACK1A, SAMD13, SCAMP3, SCAND3, SCARB1, SCGB1C1, SCGB3A2, SCN4A, SCNN1A, SDE2, SDHAF1, SDR16C5, SEC14L1, SEC14L3, SEC31B, SECTM1, SEMA3B, SEMA4A, SEMA4B, SEPTIN7, SEPTIN9, SERPINB6, SERPINB9, SERPINF1, SERTAD2, SFN, SFRP2, SFXN2, SGCD, SGK1, SH2D2A, SHANK2, SHH, SIM1, SIX2, SIX3, SKAP1, SKI, SLC11A1, SLC12A7, SLC12A9, SLC15A3, SLC16A12, SLC16A3, SLC17A5, SLC1A5, SLC22A11, SLC25A20, SLC25A41, SLC25A42, SLC2A7, SLC33A2, SLC35G2, SLC43A2, SLC47A2, SLC49A4, SLC5A9, SLC6A11, SLC6A12, SLC8A1, SLCO2B1, SLFN12L, SLPI, SMIM14, SMIM43, SMOC2, SMPD3, SNAPC5, SND1, SNPH, SOFU1, SORBS2, SOX1, SOX6, SP140, SPAG6, SPARC, SPATS1, SPHKAP, SPIDR, SPINT3, SPPL2B, SPRED2, SRM, SRRT, SRSF7, SSBP3, SSTR4, SSUH2, ST18, ST8SIA2, STAB2, STARD13, STIM2, STING1, SULT1C4, SWAP70, SYDE2, SYMPK, SYNGAP1, SYNPO, SYNPO2L, SYT17, SYTL3, TACC3, TAFA2, TAGLN3, TANGO2, TAP2, TBC1D15, TBCA, TBX21, TC2N, TCEANC2, TCF19, TDRD10, TENM2, TENT5A, TET3, TEX35, TFAP2B, TGIF1, THSD7A, TM4SF4, TM6SF1, TMEM18, TMEM184A, TMEM242, TMEM91, TMIGD2, TMPRSS4, TNF, TNFAIP2, TNFAIP8, TNFRSF4, TNFSF12-TNFSF13, TNNT3, TNS1, TNS3, TNXB, TP53I11, TP73, TRAF1, TRAF3IP2, TREML2, TRIB1, TRIM10, TRIM15, TRIM27, TRIM40, TRIM69, TRIO, TRPV6, TSGA13, TSPAN18, TSPAN32, TSPAN33, TSPAN4, TSPOAP1, TTI2, TTYH3, TUBB, TUFT1, TXLNA, TYMP, TYROBP, U2AF2, UACA, UBD, UBE2E1, UHRF1, UMODL1, UNC5D, UNCX, UNKL, UPP1, USH1C, USP2, USP36, USP7, UTRN, VCAM1, VDAC1, VGLL4, VOPP1, VSTM2A, VSTM4, VTCN1, VTI1A, WBP1L, WDR37, WHR1, WHRN, WNT2, WNT6, WWP1, XYLT1, ZBED2, ZBTB18, ZBTB38, ZC3H7A, ZCCHC14, ZDHHC14, ZFHX3, ZFP36L2, ZFP90, ZHX1-C8orf76, ZMIZ1, ZMYND15, ZNF229, ZNF235, ZNF251, ZNF311, ZNF469, ZNF471, ZNF492, ZNF57, ZNF608, ZNF629, ZNF667, ZNF764, ZNF862, ZNFX1, ZSCAN20, ZZEF1

Column: 41380_2024_2749_MOESM2_ESM.xlsx-Table_S4-Unnamed_10
Genes (141): ABCB4, ABI3BP, ACKR1, ACSF2, ACTN3, ADORA2A, AGAP1, AMOTL2, AOC1, ASPG, ATP5F1B, BCAN, BHMT2, BLOC1S4, BTBD17, BTBD6, BTF3, C1orf210, CAP2, CCDC78, CCND3, CD164L2, CDH9, CDT1, CFAP46, CFB, CHIT1, CLIC3, CLIC6, CLXN, CMYA5, CNKSR1, COL26A1, CPT1B, CRIP2, CYP1A1, CYP7B1, DDAH2, DKK4, DNAH7, DPH7, DUSP29, ECT2L, EDEM3, EIF2D, ERN2, ESRRG, FAM114A1, FAM217A, FOXK1, FXYD6, GABBR1, GAL3ST2, GCNT4, GCSAML, GJB7, GNAL, GTF2H4, GUCA2B, HAPLN4, HEXIM1, HOXB6, HS3ST1, ID2, IFITM5, JAKMIP1, KCTD12, LRMDA, LRRC14B, LTB, LYPD8, MAFA, MAN2B1, MAP3K6, MAP6D1, MARVELD2, MAST4, MATN4, ME3, MICAL3, MOB2, MRPL55, MYO7A, NAXE, NFATC1, NPM2, NRXN2, OXTR, PAOX, PGGHG, PGLYRP1, PIWIL3, PLEC, PLEKHM3, PLPP2, PM20D1, POU2AF3, PRKAG3, PRSS41, PSMB2, PSPH, PWP1, PXDC1, RADIL, REX1BD, RGR, RIPOR1, RNF112, RNF135, RNF227, RNF39, SCAP, SDHAF1, SERP2, SH3TC1, SLC25A18, SLC25A42, SLC26A1, SLC43A1, SLC44A4, SLC7A4, SLTM, SMAD6, SMTNL2, SNCG, SRPRB, TBX21, TEX35, TIAM2, TMEM176B, TMEM269, TNNT1, TNXB, TUBGCP3, UBD, UNKL, WIPF3, ZBTB22, ZFP90, ZNF385C, ZNF575

Column: 41380_2024_2749_MOESM2_ESM.xlsx-Table_S16-Unnamed_5
Genes (29): ADCK5, ADRB3, AHRR, BTNL9, CSGALNACT1, CYP4V2, DAAM2, DOC2B, DPYSL4, EGR3, FADS2, FOXK1, GFI1, GRIK3, HSD17B4, KIF13B, MND1, MTSS1, NFATC1, NOTCH4, PDE2A, RCOR3, SBNO2, SCD, SNED1, TMEM266, TP73, ZFPM1, ZNF516

Column: 41380_2024_2749_MOESM2_ESM.xlsx-Table_S17-Unnamed_5
Genes (1152): ABCC3, ABHD18, ABI3, ABLIM3, ABR, ACOX2, ACP5, ACSS1, ACTRT2, ACVR1, ACVR1B, ADAM19, ADAM2, ADAMTS13, ADAMTS17, ADAMTS2, ADAMTSL1, ADARB2, ADCY2, ADCY5, ADCY7, ADCYAP1R1, ADGRB1, ADGRD1, ADGRV1, ADORA3, ADSS1, AEBP2, AFF3, AGAP1, AGAP3, AGO2, AGPAT1, AGPAT3, AGXT2, AHCYL2, AHRR, AK5, AKNAD1, AKR1C1, ALDH1L1, ALOXE3, ALPK3, ANGPT4, ANKRD10, ANKRD11, ANKRD28, ANKRD33B, ANKRD40CL, ANKRD44, ANO2, ANO7, ANTXR1, AP2A2, APBB1IP, APLP2, APOC3, APOLD1, AQP1, ARHGAP22, ARHGEF10, ARHGEF10L, ARHGEF11, ARHGEF12, ARHGEF19, ARHGEF25, ARHGEF28, ARID1B, ARIH2, ARL2, ARMC2, ARMH4, ARTN, ARVCF, ASAP2, ASGR2, ASIC2, ASIC4, ASPH, ASPSCR1, ATL1, ATOH8, ATP11A, ATP2B2, ATP6V1B1, ATXN1, AUTS2, B3GALT4, BABAM2, BACC1, BACE2, BAHCC1, BAHD1, BANP, BARX2, BAZ2B, BBOX1, BCAM, BCAN, BCL11A, BCO1, BEAN1, BLTP3A, BMAL2, BMERB1, BMPR1A, BNIP3, BRD9, BRDT, BST2, BTF3, BTG2, BTNL2, C10orf90, C14orf132, C14orf93, C1QTNF7, C1orf21, C22orf39, C2orf72, C8orf34, C8orf74, CA12, CA6, CABP4, CACNA1C, CACNA1E, CACNA1G, CACNA1I, CACNA2D3, CACNG1, CACNG3, CACNG5, CACNG6, CALCRL, CALD1, CALHM2, CAMP, CARD11, CARS1, CASKIN2, CASP6, CASQ1, CASZ1, CBY2, CCDC175, CCDC57, CCDC85C, CCDC88B, CCL22, CCL4, CCL8, CCM2L, CCNY, CCR6, CCSER1, CD207, CD248, CD276, CD300A, CD302, CD4, CD53, CDA, CDH11, CDH20, CDH4, CDHR1, CDK18, CDKL1, CDO1, CEACAM16, CELSR1, CEP112, CEP170, CES3, CFAP45, CFAP54, CFAP95, CFTR, CGNL1, CGREF1, CHD7, CHD9, CHI3L2, CHLSN, CHMP1B, CHORDC1, CHRNA6, CHST13, CIB4, CILP, CIMAP1C, CKAP5, CLDND2, CLEC10A, CLEC2A, CLEC4A, CLPB, CLU, CLYBL, CMIP, CNGB1, CNNM4, CNOT12, CNR2, CNTD1, COBL, COL11A2, COL13A1, COL1A1, COL27A1, COL4A2, COL6A3, CORO1C, CORO6, COTL1, CPA2, CPA5, CPED1, CPM, CPNE6, CPNE9, CPSF1, CPT1A, CPXM2, CPZ, CRADD, CRAMP1, CRCP, CREB3L1, CREB5, CREBBP, CRHR1, CRIM1, CRMP1, CRPPA, CRYBB1, CRYBG3, CSF3R, CSMD1, CST1, CST9, CTIF, CUTA, CUX1, CXCR1, CXCR5, CXXC5, CYB561D1, CYFIP1, CYP11A1, CYP19A1, CYP2F1, DAB2IP, DAGLB, DBX1, DCT, DDAH1, DDC, DDHD1, DECR2, DENND1A, DENND2B, DES, DGAT1, DGKB, DHRS9, DICER1, DIP2C, DIS3L2, DLC1, DLG2, DLG4, DLGAP1, DLGAP4, DLL1, DMRTB1, DNAH17, DNAH7, DNAJB14, DNAJC6, DNER, DNM1, DOCK1, DOCK4, DOK7, DOT1L, DPM2, DPP4, DPP6, DPP7, DRC11, DST, DUSP6, DYNAP, DYRK4, DZIP1, E2F3, EBF1, EBF3, EDDM3A, EEIG1, EGFR, EHD4, EIF4A2, EIF4G1, ELFN1, ELMO1, ELN, ENOX1, ENTREP3, EPHA2, EPHB2, EPHB6, ERBB4, ERC2, ERCC1, ERN1, ETNK1, ETS1, EXT1, F11R, FAM107B, FAM124A, FAM193A, FAM234B, FAM50B, FAM53B, FARP1, FASLG, FAT1, FBN2, FBXO31, FCER1G, FCRL1, FCRLA, FGD5, FGD6, FGF1, FGF11, FGF12, FGF14, FGF18, FGF6, FGFBP1, FGFR3, FGG, FHAD1, FHIP1A, FIGNL2, FLOT1, FLT1, FLT4, FMN1, FMNL2, FNDC3B, FOXG1, FOXI1, FOXN3, FPR2, FRAS1, FSTL4, FUOM, FUT6, G6PC1, GABBR2, GADL1, GAL3ST3, GALE, GALNT13, GALNT18, GAS7, GBX2, GCFC2, GDF10, GFI1, GFRA1, GFRA4, GID4, GIMAP5, GIT2, GKN2, GLB1, GLB1L2, GLCCI1, GLDN, GLE1, GLI2, GLI3, GLMP, GLP2R, GLRX2, GLT1D1, GLTP, GMPR, GNA12, GNAS, GNB5, GNG2, GPC6, GPD2, GPR162, GPR25, GPR26, GPR45, GPR55, GPRIN2, GPT2, GPX4, GRID2, GRIK4, GRIK5, GRIN2A, GRK4, GRM1, GRM7, GRM8, GUCY2C, GZMB, H1-8, H2BC5, HABP2, HACE1, HBEGF, HCK, HCST, HDAC4, HDAC9, HDLBP, HECTD1, HHIPL1, HIBCH, HIVEP2, HIVEP3, HK3, HMGA1, HNRNPF, HNRNPU, HOGA1, HPCAL1, HPS4, HRH1, HSBP1L1, HSD17B2, HSD17B3, HSD17B8, HSF4, HSPA1L, HTR1B, IFIT1B, IFT122, IGDCC3, IGFBP5, IGFBP7, IGSF9, IL17RE, IL24, IL27, IL34, IL9, ILF3, IMPDH2, INPP1, INTS5, INTU, IQCE, IQCJ, IQGAP2, ISL2, ITGA1, ITGA6, ITGAV, ITM2B, JARID2, JPH3, KALRN, KANSL3, KAT6B, KCNC4, KCNE4, KCNIP1, KCNJ10, KCNJ12, KCNJ6, KCNK15, KCNK17, KCNK18, KCNMA1, KCNMB2, KCNN1, KCNQ1, KCNQ2, KCNT1, KCTD2, KDM6B, KIAA1217, KIAA1549, KICS2, KIF13A, KIF3B, KIFC1, KIFC3, KIRREL2, KLF7, KLHL27, KLHL29, KLK11, KMO, KPNA1, KRT5, KRT7, KRT80, KRTAP11-1, KRTDAP, KSR1, KSR2, KY, L3MBTL1, LAMA3, LAMC1, LAMC2, LARP1, LCK, LCT, LDB2, LDLRAD3, LEP, LEPR, LGALS8, LGI1, LGR5, LIME1, LIMS1, LMAN2, LMO7, LNPEP, LOC728743, LONP1, LONRF1, LPCAT1, LRMDA, LRP1, LRP5, LRRC32, LRRC4C, LRRC74A, LRRFIP1, LRRN2, LRRTM4, LSP1, LTB, LY9, LYRM7, LYZL4, MAB21L4, MACF1, MACROD1, MAD1L1, MAGEL2, MAGI1, MAGI2, MAML3, MAN1C1, MAP4K4, MAPK8IP2, MAPRE3, MAST4, MATN2, MATN3, MBL2, MBOAT1, MCF2L, MCM3, MCU, MDFIC, MDGA2, ME3, MEAK7, MECOM, MED12L, MED13L, MEDAG, MEGF11, MEGF6, MET, METTL25B, METTL8, MGAT5B, MGRN1, MITF, MKNK2, MLXIP, MMP1, MMP17, MMP27, MMP28, MMRN2, MN1, MNMIP1, MOB1A, MOB3C, MOB4, MPEG1, MPPED1, MPPED2, MPZL2, MRGPRD, MS4A3, MS4A8, MSANTD1, MSANTD3, MSI2, MSRB1, MTA1, MTARC2, MTMR7, MTNR1A, MTRR, MTUS1, MUC1, MUC13, MYL12B, MYL7, MYLK, MYO10, MYO15A, MYO16, MYO18A, MYO3B, MYO7B, MYOF, MYOZ3, MYT1L, NAALADL2, NABP1, NACC2, NAPB, NAPG, NAV1, NAV2, NCALD, NCAM1, NCLN, NDUFS6, NEB, NECTIN1, NEDD4L, NET1, NEU4, NFATC1, NFATC2, NFATC3, NFIX, NHERF2, NIN, NINJ1, NLRP3, NLRP6, NMNAT2, NMT2, NMUR1, NOCT, NOS1AP, NOTCH4, NPAS2, NPFF, NPFFR1, NPR3, NPY1R, NR1H4, NR2E3, NR4A2, NR6A1, NRAP, NRXN3, NSMCE1, NSMF, NUMA1, NYAP1, OBSCN, OC90, OCSTAMP, ODAPH, OLAH, OPCML, OPTC, OR11A1, OR1E2, OR2H1, OR2T4, OR4D11, OR51D1, OR51F2, OR6B2, OR8D2, OSBP2, OSBPL10, OSBPL5, OSBPL6, OSBPL7, OSR2, P3H2, PABPC4, PACRG, PACS2, PACSIN3, PADI1, PALLD, PAPPA2, PARD3, PARVG, PATE4, PAX5, PAXBP1, PBX1, PBX4, PCDH10, PCED1B, PCLO, PCSK6, PDE2A, PDE4D, PDE8A, PDGFA, PDGFC, PDZD2, PDZRN3, PEX14, PEX26, PEX6, PGF, PGLYRP2, PGM5, PHB1, PIEZO1, PIGR, PIK3C2G, PIK3R5, PIM3, PINK1, PKNOX2, PLA2G2D, PLA2G2F, PLCH2, PLEKHA6, PLEKHA7, PLEKHF1, PLEKHG4B, PLEKHM3, PLIN3, PLPPR2, PLXDC1, PLXNA2, PMP22, PNLIPRP1, PNPLA7, POLR1B, POLR3A, POR, POU6F2, PPARA, PPBP, PPIL6, PPP1R17, PPP2R2C, PPP3CC, PPP6R2, PRDM11, PRDM16, PRDM2, PRELID3A, PRICKLE2, PRIMA1, PRKAG2, PRKAR1B, PRR15L, PRR5, PRRT1, PSMA7, PSMB11, PSMB8, PSTPIP2, PTBP1, PTCHD4, PTK7, PTPN18, PTPRE, PTPRN2, PUF60, PYGM, PYROXD2, QTGAL, QTMAN, RAB11FIP4, RAB38, RAB7A, RAD51B, RAD51D, RAI1, RAMP3, RAP1GAP, RAP1GAP2, RAPGEF1, RAPGEF3, RAPGEF4, RAPGEF6, RARB, RASAL1, RASAL2, RASGRP4, RASSF9, RAVER1, RBMS3, RBPMS, RCAN1, RCBTB2, REEP3, REG4, RELN, RERE, RFTN1, RGR, RGS10, RGS13, RGS6, RHBDL3, RHOBTB2, RHOD, RILPL2, RIMBP2, RIMS3, RIPK1, RIPK3, RNF126, RNF217, RNF220, RNF222, RNLS, ROBO3, ROR2, RORA, RP1L1, RPH3AL, RPS18, RPS6KA1, RPS6KA2, RPTOR, RSPH9, RTP2, RUNX2, RUNX3, S100A16, S100A5, S100A6, S100A8, S100A9, SALL1, SAMD12, SAMD13, SAMD14, SAMD3, SASH1, SATB1, SCAF8, SCAMP1, SCAP, SCARA3, SCARB2, SCEL, SCGB1D2, SCGB2A1, SCIN, SCN4A, SCNN1A, SCOC, SDC4, SDE2, SDK1, SEMA4C, SERINC5, SERPINB12, SERPINB5, SERPINB6, SERPINF2, SERTAD2, SERTAD3, SEZ6, SF3B3, SFN, SFRP2, SFTPD, SFXN5, SGCA, SGCD, SGK2, SGMS1, SHANK2, SHC4, SHF, SHMT2, SHQ1, SIK3, SIL1, SKI, SKIC2, SLAMF8, SLAMF9, SLC12A7, SLC13A5, SLC20A2, SLC22A1, SLC22A3, SLC25A10, SLC29A2, SLC2A7, SLC2A9, SLC35A4, SLC35D2, SLC37A1, SLC39A11, SLC41A1, SLC43A2, SLC47A1, SLC49A4, SLC5A11, SLC6A17, SLC6A2, SLC6A20, SLC7A10, SLC7A4, SLC8A1, SMAD3, SMG6, SMIM14, SMOC1, SMOC2, SMURF1, SMYD1, SNCAIP, SNPH, SNRPA, SNX24, SNX8, SOCS6, SORCS2, SOS2, SOWAHB, SOX8, SP140, SPA17, SPACA3, SPARC, SPATA2L, SPEM1, SPHKAP, SPINDOC, SPMAP2, SPMIP2, SPMIP5, SPRED2, SPRN, SPRY1, SPTB, SPTBN1, SPTBN2, SPZ1, SRRM3, SSBP2, SSBP4, SSUH2, ST6GALNAC2, ST6GALNAC3, STAB1, STAB2, STC2, STK32B, STOML3, STRA6, SUFU, SUGP2, SULF2, SYNJ2, SYNPO, SYT13, SYTL3, TACC2, TAF1D, TAFA5, TAL1, TAOK3, TARBP2, TBC1D14, TBC1D16, TBC1D19, TBC1D26, TBC1D8, TBC1D9, TBL3, TBX15, TC2N, TCERG1L, TCF12, TCF19, TCF23, TCF3, TCF7, TCF7L1, TDRD10, TEKT5, TENM2, TESC, TESPA1, TEX26, TEX35, TFF1, TFF3, TGM3, THBS2, THSD7A, TIAM1, TIFAB, TIGD2, TM4SF4, TMC2, TMCC2, TMCO4, TMEM131L, TMEM132B, TMEM132C, TMEM132E, TMEM134, TMEM140, TMEM242, TMEM266, TMEM45A, TMEM63A, TMEM86A, TMTC1, TNF, TNFAIP2, TNFAIP8, TNFRSF12A, TNK2, TNNI3K, TNRC18, TNS1, TNXB, TOP1MT, TP73, TPST1, TRAF1, TRAF3IP3, TRAM2, TREML2, TRIM10, TRIM15, TRIM27, TRIM28, TRIM29, TRIM40, TRIM7, TRPC4AP, TRPM2, TRPV2, TRPV3, TRPV4, TSBP1, TSC2, TSKU, TSPAN1, TSPAN18, TSPAN32, TSPAN5, TSPYL4, TTC19, TTC23, TTC7A, TTC7B, TTLL8, TUB, TUBA1C, TUBB, TUFT1, TULP4, TXLNA, TYMP, TYROBP, UBE2N, UBL4B, UCHL1, UCN2, UGP2, UHRF1, UNC5A, UROC1, USP12, USP43, USP6NL, USP7, UVRAG, UVSSA, UXS1, VAMP1, VAMP8, VASH1, VAV3, VGLL4, VNN2, VOPP1, VSTM4, VTI1A, VWF, WBP1L, WDFY2, WDR25, WDR37, WDR49, WFDC12, WNT16, WNT4, WRAP73, WSCD1, WWC2, WWTR1, XPNPEP1, XRN1, YEATS2, ZBTB17, ZBTB18, ZBTB20, ZBTB38, ZBTB7A, ZC3H14, ZCCHC24, ZDHHC14, ZFHX3, ZHX1, ZMIZ1, ZNF217, ZNF236, ZNF250, ZNF276, ZNF423, ZNF512, ZNF608, ZNF662, ZNF710, ZNF74, ZNF787, ZNF827, ZNF853

Column: 41380_2024_2749_MOESM2_ESM.xlsx-Table_S20-Unnamed_4
Genes (22): ADRB3, ARHGAP1, CACNA1B, CPLX1, CPLX2, CRMP1, CYP26B1, DAAM2, EGR3, FADS2, GABBR2, GRIK3, GRM3, HLA-DMA, LEP, LRP1, MTNR1A, NOTCH4, SHANK2, SLC6A11, SNED1, UNC5C

Column: 41380_2024_2749_MOESM2_ESM.xlsx-Table_S24-Unnamed_3
Genes (1095): AAK1, ABCA4, ABCA9, ABHD8, ABI3BP, ABLIM3, ABTB2, ACADS, ACCSL, ACP4, ACR, ACSS1, ACTRT2, ADAM19, ADAM32, ADAMTS17, ADAMTS8, ADAP1, ADARB2, ADCY5, ADGRA1, ADGRB1, ADIPOR2, AFF3, AGMAT, AGRN, AHNAK, AHRR, AIM2, AKAP6, ALDH1L1, ALDH2, ALDH6A1, ALKBH5, ALPI, ALPK3, AMOTL2, ANGPT4, ANK2, ANKFY1, ANKK1, ANKLE1, ANKRD10, ANKRD11, ANKRD28, ANKRD40CL, ANKRD44, ANKRD46, ANKRD6, ANKS1A, ANTXR1, AOPEP, APEH, APOA4, APPL2, ARAP2, ARHGAP22, ARHGAP40, ARHGDIA, ARHGEF12, ARHGEF3, ARID5B, ARL2, ARL3, ARL8B, ARMC2, ARMC9, ARMH1, ARPP19, ARVCF, ASB2, ATG5, ATL3, ATOH8, ATOX1, ATP10A, ATP1A4, ATP9B, ATPAF2, ATXN7L1, AUNIP, AXIN2, B3GNT9, B4GALT1, B4GALT2, B4GALT5, BAHCC1, BANF2, BARX2, BCL2L2, BEAN1, BEST2, BGLAP, BICDL2, BIK, BIN2, BLTP3A, BMERB1, BMPER, BNC1, BNIP5, BRD7, BSND, BST2, BTBD17, BTBD18, BUB1, C10orf90, C14orf180, C1QTNF4, C1orf105, C1orf21, C3orf70, CA6, CABCOCO1, CACNA2D1, CACNA2D3, CACNG1, CACNG4, CALML6, CAMKV, CAMSAP1, CAMTA1, CAPN1, CAPN13, CAPS2, CARD11, CARD19, CARMIL1, CASKIN1, CASQ1, CASQ2, CBL, CBY2, CBY3, CCDC102A, CCDC174, CCDC33, CCDC57, CCDC71, CCDC88B, CCL1, CCL16, CCL17, CCL18, CCL22, CCL5, CCM2L, CCNI2, CCNL1, CCR6, CD160, CD164L2, CD2, CD6, CD86, CDC42BPB, CDH16, CDHR4, CDK2AP1, CDT1, CDX1, CEACAM16, CEACAM6, CEMIP, CENPE, CEP70, CETP, CFAP43, CFAP92, CGNL1, CHD7, CHD9, CHID1, CHIT1, CHN2, CHRNB1, CHST11, CHST13, CHST3, CHSY1, CIB4, CILP, CIROZ, CKAP2L, CKB, CLASP2, CLIC1, CLIC6, CLN6, CLNK, CLPB, CLRN2, CMIP, CMTM8, CNIH3, CNNM4, CNOT12, CNOT9, CNP, CNTD1, COL1A1, COL22A1, COL4A2, COL9A2, COMMD10, CORO2B, COTL1, CPAMD8, CPEB1, CPEB3, CPM, CPNE2, CPNE5, CPNE6, CREB3L1, CREB3L2, CRIM1, CRIP2, CRISPLD2, CROCC, CRTAC1, CRYAA, CRYGA, CRYGB, CSF1R, CSNK1G1, CTRB1, CTSG, CUL3, CXCR1, CYP2F1, CYP2W1, CYRIB, CYSTM1, CYTH3, D2HGDH, DAB1, DAB2IP, DAP, DAPL1, DCANP1, DCHS1, DCLK1, DCTPP1, DDAH1, DDC, DDX1, DEDD2, DEFB1, DEFB136, DENND1A, DENND2A, DENND2B, DENND2D, DGAT1, DGKB, DHRS4, DICER1, DIP2C, DIPK1A, DIRAS1, DKK4, DLG2, DLGAP4, DMTN, DNAH17, DNAH7, DNAH9, DNAI1, DNAJB6, DNASE1L3, DOCK1, DOCK5, DOT1L, DPF2, DPH7, DPM2, DPP4, DRC11, DRC9, DRICH1, DSCAML1, DSPP, DUOX2, DUSP16, DUSP2, DUSP29, DUSP5, DVL3, E2F1, E2F3, EBF3, EBI3, EEF1A1, EEF1A2, EEIG1, EEIG2, EEPD1, EFEMP2, EFNB2, EHBP1L1, EHD1, EIF3A, ELK3, ELP6, EML6, EMX1, EOGT, EPB41L1, EPPK1, EPS8L2, ERC2, ERICH1, ERN1, ERN2, ETV2, EXD2, EXOC3L1, EXOC4, EYA3, F2, F2R, F2RL1, FAAP20, FAIM2, FAM110B, FAM131A, FAM13A, FAM181B, FAM193A, FAM234B, FAM50B, FAM53B, FAM78B, FAM81B, FASLG, FAT1, FBF1, FBN2, FBN3, FCRL4, FCRL6, FEV, FEZ1, FGF17, FGF18, FHOD3, FIGNL2, FILIP1, FLT1, FMNL2, FOLR3, FOSL1, FOXK1, FOXK2, FOXN3, FOXS1, FRK, FXYD4, FYN, G6PC1, GABBR2, GAK, GAL3ST1, GALK1, GALNS, GALNT13, GALNT17, GALNT2, GALNT9, GBGT1, GCFC2, GDPD5, GGTA1, GIPR, GJD4, GK2, GLDN, GLI3, GLRX2, GMDS, GMFG, GNA12, GNG7, GNL1, GNPTG, GOLGA6A, GPC6, GPI, GPR157, GPR158, GPR37, GPR39, GPR4, GPR61, GPRC5B, GPRIN2, GRAMD2A, GRAMD4, GREM1, GRID1, GRID2, GRID2IP, GRIK4, GRIN3B, GRTP1, GRXCR1, GZMB, HAL, HBP1, HCRTR1, HDAC3, HDAC4, HEG1, HEXIM1, HHLA2, HK3, HLA-DMA, HLA-DPA1, HLF, HMCN1, HMOX1, HMSD, HNRNPH1, HPS4, HRCT1, HSD17B2, HSD17B3, HSD17B8, HSPA14, HSPA1L, HSPE1, HTR3E, HUNK, IFFO2, IFI44, IGFBPL1, IKBKE, IL16, IL18, IL19, IL1A, IL27, IL3, IL31RA, IL36G, IL38, IL6, IL9, ING5, INHBC, INPP5A, INTS5, IPMK, IQGAP2, ISG20L2, ITGA2B, ITGA5, ITGAX, ITGB6, ITPKA, ITPKB, JADE2, JAK1, JARID2, JPH3, KCNA3, KCNA6, KCNH3, KCNK5, KCNN4, KCNS1, KCNT1, KCTD10, KCTD18, KCTD3, KDM6B, KIAA1614, KICS2, KIF22, KIF26A, KIF26B, KIF3B, KIF3C, KL, KLHL23, KLHL29, KLHL40, KLHL42, KLK14, KNDC1, KRCC1, KRT2, KRT40, KRT5, KRT6A, KRT85, KRTAP5-9, KRTAP7-1, KSR1, KY, LAMA5, LAMC1, LAPTM5, LASP1, LBP, LBX1, LCN2, LCT, LEFTY1, LETM2, LGI1, LGI2, LGI3, LHFPL2, LHFPL3, LHFPL6, LIF, LIMD1, LIMS1, LMAN2, LMTK1, LMX1B, LONP1, LPCAT1, LPCAT4, LPIN1, LRIG1, LRIT1, LRP1, LRP2, LRP5, LRRC3B, LRRC43, LRRC4C, LRRK1, LRRN1, LRRN4, LSAMP, LY6G5C, LY6G6C, LY9, LYPLAL1, LYST, LZTS1, MACF1, MAGI2, MAML2, MAML3, MAP2K1, MAP3K7CL, MAPRE3, MAST3, MATN3, MDC1, MECOM, MED13L, MED20, MEDAG, MICAL2, MICOS10, MIER2, MLLT3, MLNR, MLXIP, MMP14, MMP17, MMP27, MNDA, MNT, MORN1, MPG, MRC2, MRGPRE, MROH6, MRTO4, MS4A8, MSANTD3, MSH2, MTA1, MTCL1, MTG1, MTHFD1L, MTNR1A, MUC21, MXD1, MYEOV, MYL10, MYLK2, MYMK, MYO15A, MYO7B, MYRIP, MYT1L, N4BP1, NAALADL2, NACC2, NADK, NAV2, NCAPG2, NDFIP1, NDUFAF6, NEDD9, NELFA, NELFCD, NEURL1B, NEXN, NFE2L1, NFE2L3, NFIX, NGFR, NHLH1, NID1, NINJ1, NKAIN3, NKX2-2, NME8, NMNAT2, NMT1, NMT2, NOC2L, NOCT, NOD2, NOLC1, NOP14, NOTCH1, NOTCH3, NOTCH4, NPEPL1, NPR3, NR1D1, NR2C2AP, NRG1, NRP1, NTF3, NUAK1, NUGGC, NUMBL, NUP210, NXN, OC90, OCSTAMP, ODAPH, OGFRL1, ONECUT2, OPCML, OPN3, OPTC, OR10C1, OR10S1, OR13J1, OR2B11, OSBPL6, OTUD1, P2RX1, PADI2, PADI3, PANK4, PAPLN, PARP4, PARVA, PATE4, PBX4, PCED1B, PDCD1LG2, PDCD2L, PDE4DIP, PDE6A, PDGFRB, PDIA6, PDZD2, PDZRN3, PEA15, PEX14, PGBD5, PGCKA1, PHACTR1, PHF13, PIGV, PIK3CD, PIK3R1, PIK3R6, PIP4K2A, PITPNM2, PKHD1, PKNOX2, PLA2G4A, PLBD1, PLCH2, PLEKHA7, PLEKHG1, PLEKHM3, PLOD3, PLXNA2, PLXNC1, PMAIP1, PNMA8B, POLR3GL, POLRMT, POM121L12, POU2AF2, PPFIA4, PPIF, PPM1F, PPM1L, PPP2R2C, PPP3CC, PPP6R2, PPTC7, PRDM11, PRDM2, PRELID3B, PRICKLE1, PRIMA1, PRKAR2A, PRKG1, PRKRIP1, PROK1, PRPSAP2, PRRC2A, PRRT1, PRRX2, PRTN3, PSCA, PSMC5, PSTPIP1, PTEN, PTK6, PTPRE, PTPRG, PYROXD2, QTGAL, RAB11A, RAB11FIP4, RAB26, RAB27A, RAB27B, RAB3B, RAB43, RAB6B, RAB7A, RACK1, RAD21, RAI1, RAPGEF1, RARG, RASA3, RASGEF1A, RASSF9, RAVER2, RBFOX3, RBM20, RBM24, RBP3, RCBTB1, RCOR1, RCVRN, REG1B, RETREG2, RFTN1, RGS20, RHBDF1, RHBDL3, RHOG, RIIAD1, RIMBP2, RIMS3, RIN3, RIT1, RNASE13, RNASE7, RNF103, RNF126, RNF144A, RNF167, RNF220, RNF4, ROBO4, ROR2, RORA, RPL27A, RPL35, RPP21, RPS13, RPS18, RPS3, RPS5, RPS6KA1, RPS6KA2, RRAGC, RRP15, RTKN2, RTN4R, RTN4RL2, RTP1, RUNX1, RYBP, RYR2, S100A5, S100A6, S100A8, SARM1, SATB1, SCAF1, SCAMP1, SCARB2, SCGB3A2, SCMH1, SCN9A, SCOC, SCUBE3, SDC2, SDC4, SDCCAG8, SDK1, SDK2, SEC14L3, SEL1L, SELENOV, SEMA4C, SEMA4F, SEMA6A, SERINC5, SERP2, SERPINF1, SERTAD2, SFN, SFRP2, SFRP4, SFRP5, SFTPC, SGMS1, SH2B2, SH2B3, SH3BP4, SH3PXD2B, SH3RF1, SH3RF2, SH3TC1, SHANK2, SHISAL1, SHQ1, SHROOM3, SIAH2, SIGLEC9, SIPA1L3, SKI, SKIC2, SLAMF8, SLC11A1, SLC12A7, SLC22A8, SLC25A20, SLC25A35, SLC25A42, SLC26A1, SLC29A2, SLC29A3, SLC2A1, SLC35E4, SLC38A10, SLC41A1, SLC43A2, SLC44A4, SLC45A1, SLC47A1, SLC49A3, SLC49A4, SLC4A5, SLC6A11, SLC6A17, SLC6A2, SLC6A3, SLC6A7, SLC71A1, SLC9A8, SLCO4A1, SLFN12L, SLFN5, SLIT3, SLITRK5, SLPI, SLX9, SMCO2, SMIM14, SMIM3, SMO, SMPD3, SMYD1, SNAPC5, SNCAIP, SNED1, SNPH, SNX24, SOBP, SOFU1, SORCS2, SORD, SORL1, SORT1, SOX13, SOX8, SP6, SPAG16, SPAG17, SPARC, SPATA18, SPATS1, SPDEF, SPEG, SPEM2, SPIRE2, SPOCK1, SQOR, SRPK2, SRRM3, SSBP2, SSH2, SSR3, ST14, ST18, STAB1, STAM2, STAT4, STK3, STK32B, STK32C, STON1-GTF2A1L, STX8, SWAP70, SYCE3, SYNGAP1, SYT7, TAC3, TAF10, TAF1D, TAFA2, TANGO6, TAP1, TBATA, TBC1D16, TBC1D19, TBX21, TC2N, TCERG1L, TCF23, TEAD1, TECPR2, TENM2, TEX26, TF, TGIF1, TGM3, THBS2, TICRR, TIGIT, TLCD2, TM4SF4, TMCO4, TMEM114, TMEM127, TMEM132D, TMEM140, TMEM150B, TMEM161A, TMEM242, TMEM273, TMEM37, TMEM45A, TMEM52, TMEM59L, TMEM63C, TNC, TNF, TNFAIP8, TNFRSF19, TNFRSF8, TNFSF4, TNIP1, TNR, TNRC18, TNS1, TNS3, TNXB, TOLLIP, TOM1L1, TOMM20, TOP1MT, TP73, TRABD2A, TRAF1, TRAF3IP3, TRAM1, TREH, TREML1, TRIM15, TRIM26, TRIM29, TRIM40, TRIM42, TRIM62, TRIM72, TRIO, TRNP1, TRPM1, TRPM2, TRPM3, TRPM5, TRPV2, TSBP1, TSKU, TSNARE1, TSPAN18, TSPAN32, TTBK1, TTC36, TTLL3, TTYH3, TUB, TUBB1, TVP23A, TXLNA, UCN, UCP2, UNC5A, UNC5C, UNKL, UQCC2, USP2, UTP14C, UXS1, VAMP8, VANGL1, VARS1, VASH1, VAT1L, VIT, VPS33A, VPS37B, VPS52, VSTM4, VTI1A, VWA5B1, WDR49, WFDC12, WFDC2, WIPF1, WIPF3, WNT10B, WNT2B, WNT4, WNT9A, WRAP73, WWC2, WWOX, WWP2, XKR6, XRCC5, XXYLT1, XYLB, YEATS2, YWHAG, ZBTB7A, ZBTB7B, ZC3H11A, ZC3H12D, ZC3H3, ZC3H7A, ZCCHC14, ZDHHC18, ZFAND3, ZFP64, ZFPM1, ZHX2, ZNF212, ZNF233, ZNF311, ZNF34, ZNF358, ZNF362, ZNF423, ZNF428, ZNF516, ZNF518B, ZNF544, ZNF57, ZNF598, ZNF615, ZNF628, ZNF827, ZNF853, ZNF878, ZSWIM8, ZYG11B
